Source: Rummagene, which extracts columns of genes from supplementary tables. Genes are given as human symbols even where the study used another organism, and not in the table's order.

Genes (39): AHR, AKT1, AR, BCL2, CASP8, CD40, CDKN1A, CREB1, CXCL8, CXCR4, CYP1A1, ESR1, F2, FOS, GSK3B, IFNG, IL2, JUN, MAPK14, MAPK3, MAPK8, MMP9, NOS2, NOS3, NR1H3, NR3C1, PPARA, PPARG, PRKACA, PTGS2, PTPN11, RELA, RXRA, STAT1, STAT3, TGFB1, TNF, TP53, VEGFA
Column: DataSheet1.xlsx-Supplementary_Material_Table1-Unnamed_1
Caption: Click here for additional data file

Genes (72): ADRB1, ADRB2, AHR, AKT1, AR, BAX, BCL2, C3, CASP3, CASP8, CASP9, CD14, CD40, CD80, CD86, CDK2, CDKN1A, CREB1, CXCL8, CXCR4, CYP1A1, CYP1A2, CYP1B1, CYP3A4, ESR1, ESR2, FOS, GSK3B, GSTM1, GSTP1, HMOX1, ICAM1, IFNG, IKBKB, IL2, IL4, INSR, JUN, KDR, MAPK14, MAPK3, MAPK8, MMP1, MMP9, NOS2, NOS3, NR1H2, NR1H3, PGR, PLAU, PPARA, PPARG, PPP3CA, PRKACA, PRKCA, PTGS2, PTPN1, PTPN11, PYGM, RELA, RXRA, SELE, SLC2A4, STAT1, STAT3, TGFB1, TNF, TP53, VCAM1, VDR, VEGFA, XIAP
Column: DataSheet1.xlsx-Supplementary_Material_Table2-Unnamed_1
Caption: Click here for additional data file

Paper: PMC9650488
